Paper: PMC12406914
Gene lists read by software from the paper's tables and supplementary files (Rummagene). Names were converted to human gene symbols, whatever the organism studied; row order is not kept.

Column: bmjgh-10-8-s001.docx-2-Search_ID
Genes (13): PSMD1, RPS13, RPS15, RPS16, RPS17, RPS18, RPS19, RPS20, RPS21, RPS23, RPS24, RPS25, RPS5
